Source: Rummagene, which extracts columns of genes from supplementary tables. Genes are given as human symbols even where the study used another organism, and not in the table's order.

Genes (112): ACTR8, ACY1, AGPS, AHCY, AK2, ANAPC1, APEH, ARIH2, ATIC, ATP5F1A, ATP5MC3, ATP6V1G1, AVPI1, BOLA3, BYSL, CAPN7, CCDC51, CDC25A, CHCHD4, CHD1, CHST10, CLASP2, CNOT9, CRY1, DDX11, DFFA, E2F6, EAF1, EIF2B5, EIF4A3, EML4, FAHD2A, FASTKD1, FASTKD2, FASTKD5, GALE, GDAP1, GFM1, HADHA, HDHD5, HEXIM1, HIGD1A, HSPD1, HSPE1, IMMT, IP6K1, ITGB1BP1, KCNQ5, KTI12, LDHB, LRPPRC, LSG1, M6PR, MARS2, MDH1, ME2, METTL2A, MLH1, MRPL35, MRPS25, MRPS28, MRPS5, MTIF2, MTX2, NARS1, NDUFS1, NGLY1, NKIRAS1, NOP56, NUCLEOLIN, NUP205, NUP93, OPA1, OTUD3, OXNAD1, OXSM, PAXIP1, PDSS1, PHF7, PLB1, PPAT, PSMB7, PWP1, RAVER2, RBM19, ROBO2, RPUSD3, RRP1B, SACM1L, SDHB, SETMAR, SFXN4, SLC25A25, SLC31A1, SLC39A11, SLC44A1, SPR, SPRYD4, SUCLG1, SUZ12, TMEM177, UBA2, UBP1, UCHL5, UCK1, UMPS, WBP11, WDR12, WDR43, XPO1, YOD1, ZNF326
Column: PCMR-35-517-s005.xlsx-WGCNA_modules-Up_Blue
Caption: the modules identified for the up‐ or downregulated gene sets are provided in Table **S2**  Table S2  Click here for additional data file

Genes (81): ADSL, AKIRIN1, ALDH9A1, ALX1, ARID1B, ATP5F1C, B3GLCT, BFAR, BRD1, C5orf22, CEP15, COQ3, COQ7, DCPH1, DDI2, DDT, DRG1, DUSP22, DYNC1LI2, EIF3D, FBXL4, FRRS1, GCNT2, GK, HACL2, HDDC2, HSDL1, IGF2R, KIF1B, KIN, KLHL15, MSRB2, MTOR, NDUFAF4, NEDD9, NIPA2, NRBF2, NT5DC1, NUDT17, PAK4, PARN, PITPNB, PLEKHA5, PRMT7, RAB9A, RANBP10, REPS1, RTN4IP1, SAMM50, SF3A1, SHTN1, SLC25A17, SLC25A33, SLC7A6, SLC7A6OS, SMS, SNAPC5, SNRPD3, SNX8, SNX9, SOAT1, SPAG9, SRRD, ST13, TCF20, TFIP11, TMEM220, TRAF5, TRIM33, TULP4, TYRO3, UBE4B, USP48, XRCC6, YTHDF2, ZBED4, ZBTB24, ZBTB33, ZCCHC14, ZNF689, ZNF749
Column: PCMR-35-517-s005.xlsx-WGCNA_modules-Up_Brown
Caption: the modules identified for the up‐ or downregulated gene sets are provided in Table **S2**  Table S2  Click here for additional data file

Genes (43): ABHD3, ACADSB, ADIPOR2, AFF1, BORCS5, C6orf136, CBX4, CDYL, CGGBP1, DHRS11, DOCK9, DZIP3, ENOPH1, EYA3, GPR180, HLTF, HSPH1, ILRUN, KIT, LRCH1, MIPEP, NUDT15, NUP58, OMA1, PECR, POLR1D, PRKCD, RCBTB1, RFC3, RNF6, SLC25A15, SLC25A30, SPART, TGDS, TIGAR, TMEM170B, UBE2G2, URB1, USP12, VARS2, WASHC2A, WRNIP1, XPO4
Column: PCMR-35-517-s005.xlsx-WGCNA_modules-Up_green
Caption: the modules identified for the up‐ or downregulated gene sets are provided in Table **S2**  Table S2  Click here for additional data file

Genes (319): ACAP2, ACCSL, ACTG1, ADGRA3, ADGRG1, ADIPOR1, AFG3L2, AHCYL2, AIFM1, AKAP19, ANKRD27, ANO5, APOC4, APOO, ARFGAP1, ARFGEF2, ARHGAP42, ARPP19, ASRGL1, ATP5F1B, ATP6V1C1, ATP8A1, B4GALT5, BAAT, BCAS3, BLTP2, BMPR1B, BNIP2, C1orf21, CACNA1H, CARNMT1, CBR4, CCDC43, CDH7, CDK12, CDK4, CDK5RAP2, CDK8, CFAP61, CHD1L, CHMP1B, CHMP2B, CHST9, CILK1, COPA, COX5A, CPA2, CRTAC1, CS, CST2, CYCS, CYSLTR2, DCAF8, DCDC2, DCLK1, DDB1, DDIT4L, DDX25, DHX33, DIRAS3, DLAT, DLD, DLGAP1, DMXL2, DNAI3, DNAJA3, DNAJA4, DNAJC13, DRC4, DUSP9, EARS2, EEIG1, EFTUD2, EIF4EBP3, EIF5A2, ELP2, ENPP5, ENTREP1, EPHA5, ESCO1, EVC, FAHD1, FAM124A, FAM149A, FAM180B, FAM91A1, FBXO9, FSTL5, FXN, G3BP1, GABRA5, GABRB3, GGCT, GLOD4, GOLGA4, GPD1L, GPR157, GPR85, GSTP1, GUF1, HIP1R, HMGXB3, HPDL, HPGD, HSBP1L1, HSPA4, HTN1, HTR2B, HTR3B, IGDCC4, IMPA1, INTS3, IP6K3, IPO13, IQGAP1, ISG20, ITLN2, KCNG3, KCNIP3, KCNJ13, KCNQ4, KCP, KPNA1, L3MBTL4, LARP4, LARS2, LDB3, LHFPL1, LIAS, LIG3, LRRC58, LRRC8B, LTAP1, MACIR, MAP2K6, MAP4K3, MAP7D2, MAPK4, MAT1A, MCCC1, MCF2, METTL1, MGAT5B, MLX, MOCOS, MORC1, MPPED2, MRPS30, MTCH2, MTERF1, MTRR, MTURN, MYEF2, MYO16, NAP1L4, NAT8, NDUFA5, NDUFA8, NDUFS2, NEDD4L, NEFH, NIN, NMT1, NPC1, NPM2, NRTN, NUFIP2, OLFM1, OMG, ONECUT2, OPHN1, OR2C3, PAEP, PBRM1, PCCB, PCSK9, PDE3A, PDHA1, PEX1, PGBD5, PIGX, PIP4K2B, PIP4K2C, PISD, PITRM1, PKD1L1, PKLR, PLAAT1, PLCL1, PMPCB, POGK, POLDIP2, POLR1A, POLR3G, POM121, PPARGC1A, PPARGC1B, PPY, PRCD, PRKG2, PRODH, PROM1, PRP4K, PRRT4, PRUNE2, PSCA, PSMA7, PSMD11, PSME3, PTCD1, PTP4A1, PTPN1, PUS7, PYGL, QTRT2, RAB29, RAB5C, RABEP1, RAN, RASD2, RASEF, RASSF2, RBAK, RBM28, RBPMS2, RDH13, RDH8, RETREG3, RIMS4, RINT1, RIOX2, RIPOR2, RMND5A, RNF114, RNF14, RNF19A, RNF4, RNLS, RNMT, RPP25, RXYLT1, SCGB1D2, SCML4, SDHAF3, SERPINB9, SESN1, SESTD1, SHANK3, SLC16A10, SLC24A4, SLC25A13, SLC25A32, SLC25A44, SLC25A5, SLC35B4, SLC39A6, SLC44A3, SLC5A10, SMCR8, SMG5, SNAP23, SNCB, SPACA3, SRPK2, SS18L1, ST8SIA6, STK38L, STOX2, STRADB, STX18, SULT1C2, SUPT5H, SUPT6H, SYNE2, SYT14, TCFL5, TEX15, TFRC, TMEM138, TMEM161B, TMEM33, TMEM38B, TNFAIP3, TNS1, TOB1, TOMM40L, TOMM7, TP53RK, TRPM7, TSFM, TTC39A, UBB, UBE3A, UCKL1, USP8, VAV3, VDAC1, VMA12, VPS11, VPS8, WIPF3, WIPI1, WNK2, WWP1, YTHDF1, YTHDF3, ZCCHC9, ZFAND6, ZFP92, ZNF114, ZNF121, ZNF197, ZNF24, ZNF280A, ZNF317, ZNF394, ZNF440, ZNF620, ZNF706
Column: PCMR-35-517-s005.xlsx-WGCNA_modules-Up_grey
Caption: the modules identified for the up‐ or downregulated gene sets are provided in Table **S2**  Table S2  Click here for additional data file

Genes (595): AARS2, ABCA5, ABCB5, ABCC5, ABCD1, ABHD10, ABHD6, ABL2, ACACB, ACO2, ACSL1, ACSL3, ACYP1, ADAM11, ADAM23, ADCY1, AEN, AFF3, AHCYL1, ALDH1A1, ALDH1B1, ALDH4A1, AMDHD2, ANAPC5, ANKRD28, ANKRD30B, ANKRD39, ANKRD44, ANKRD6, ANKRD9, ANXA5, AP1S2, AP1S3, AP3D1, AP3M2, APOLD1, ARHGEF7, ARIH1, ARL8B, ARRB1, ARSG, ARV1, ASAH1, ATM, ATP10A, ATP11A, ATP1A1, ATP6V0A1, ATP6V0D2, ATP6V1A, ATP6V1B2, ATP6V1E1, ATP6V1H, ATP7A, ATP7B, ATPAF1, BACE2, BAIAP2, BAMBI, BBS4, BBS5, BCAN, BCL2A1, BCL2L13, BDH1, BEST1, BHLHE41, BIRC7, BLTP3A, BMPR2, BNC2, BPHL, BTBD1, BTN2A2, C10orf90, C12orf76, C19orf12, C1orf115, C21orf91, C2orf69, CA14, CA8, CAB39L, CABLES1, CAPN3, CARMIL1, CAT, CC2D1B, CCDC78, CDC16, CDK2, CDK5R1, CDS2, CEACAM1, CELF2, CHCHD3, CHCHD6, CHKA, CIAO2A, CIPC, CIT, CITED1, CLCN3, CLCN5, CLCN7, CLDN12, CLPX, CNDP2, COPS8, CORO1C, CPEB1, CPEB2, CPN1, CPOX, CPT2, CRACD, CREBL2, CROCC, CRTAP, CRTC3, CTNNB1, CTNS, CTTN, CYGB, CYP27A1, CYP4V2, CYP51A1, CYTH3, DAAM2, DAB2, DAPK1, DCT, DEPDC5, DERA, DIP2B, DIP2C, DIPK1A, DIPK1B, DIPK1C, DLL3, DNAJC11, DNMT3A, DOCK7, DSTYK, DTNB, DTNBP1, DTWD2, DUSP10, DUSP3, DVL2, DYNC1I1, EDNRB, EEIG2, ELF1, ENTHD1, ENTPD6, EPB41, EPM2A, EPS15, ETV5, FAH, FAM161A, FAM167B, FAM174B, FAM234B, FAM53B, FAM81A, FARP1, FARP2, FASN, FBXO7, FGD1, FGD4, FIG4, FLYWCH1, FMN1, FN3K, FNIP2, FOXRED2, FRMD4B, FYCO1, G3BP2, GAB2, GALNT3, GANC, GAPDHS, GAS2L3, GDPD5, GGA2, GJA3, GLMP, GM2A, GMPR, GNPDA1, GNPTAB, GPAT4, GPM6B, GPNMB, GPR137B, GPR143, GPR161, GPR19, GPRC5B, GRAMD4, GREB1, GRK3, GRSF1, GSTO1, GYG2, GYPC, GZF1, HACD3, HADH, HADHB, HAGHL, HDAC4, HEATR5A, HEATR5B, HEBP1, HELZ, HERC1, HES6, HEXA, HHAT, HIBCH, HMG20A, HPS3, HPS4, HRK, HS1BP3, HSF4, HSPA12A, ICMT, IDH1, IDH3A, IDI1, IFT81, IGF1R, IGSF11, IGSF8, IL12RB2, IL17D, IL6R, ILKAP, INPP4B, IREB2, IRF4, ITPKB, IVNS1ABP, KANK1, KAT2B, KCNAB2, KCNH1, KCNN2, KCTD7, KIF3C, KLF15, KREMEN2, LAMA1, LDLRAD3, LGALS3, LGI3, LNPK, LNX2, LONP2, LONRF1, LONRF3, LRMDA, LYST, LZTS1, MAD2L1BP, MAFF, MAN2A2, MAP3K11, MAP3K3, MAP6D1, MBOAT1, MBP, MCC, MCOLN3, MED15, MED9, MESD, MET, METTL9, MFAP3L, MGST3, MICAL1, MINDY3, MITF, MLANA, MLPH, MLXIP, MMP17, MMP8, MOAP1, MOCS1, MREG, MRPL44, MRPL46, MRS2, MSI2, MTFMT, MTMR10, MXI1, MYCBP2, MYLIP, MYO10, MYO1D, MYO5A, MYO9B, NAB2, NADK, NAGLU, NANOS1, NAPG, NARS2, NAV2, NDUFA10, NDUFA6, NDUFB5, NEU1, NEU3, NFYC, NHLRC3, NHSL1, NIT2, NOAZFP, NPAT, NPHP4, NPLOC4, NR4A3, NRG3, NT5DC3, NUP50, OCA2, OSBPL1A, OSBPL9, OSTM1, OTUD7B, OTX1, P2RX4, P2RX7, PACSIN2, PAG1, PANK4, PARD6G, PARL, PARVB, PAX3, PCMT1, PDCD7, PDE3B, PDE8A, PDXDC1, PDZRN3, PEBP1, PELI2, PEPD, PER3, PFKFB2, PFKM, PHACTR1, PHF23, PHLPP1, PIGH, PIK3CB, PIK3CD, PIK3R3, PIK3R4, PIKFYVE, PIP4K2A, PIP4P2, PIR, PLA1A, PLA2G6, PLD1, PLEKHB2, PLEKHF2, PLEKHG3, PLEKHH1, PLEKHO2, PLSCR1, PLXNA1, PLXNC1, PMEL, PODXL2, POLB, POLG, POMGNT1, POU3F1, PPFIA1, PPFIBP2, PPM1H, PPP1R3B, PPP1R3D, PPTC7, PRDM7, PRELID2, PRKD3, PROS1, PRTG, PSAP, PSEN2, PTCD3, PTGR3, PTPRM, PTTG1IP, QDPR, QPCT, QPCTL, RAB11FIP4, RAB17, RAB1A, RAB27A, RAB32, RAB38, RAB3A, RAB5B, RAB6B, RAB7A, RAI1, RAMAC, RAP1GAP, RAP2B, RAPGEF1, RASSF3, RCHY1, RENBP, RETREG2, RETSAT, REV3L, RGS1, RGS12, RGS20, RHOQ, RIPK4, RLBP1, RNF144A, RNF144B, RNF19B, RNFT1, ROPN1, RPS6KA5, RRAGC, RRAGD, RREB1, RTN4R, RUFY3, RUNX3, SAT1, SCARB1, SCD, SDCBP, SEMA6A, SETDB2, SFI1, SFMBT1, SGCD, SGK1, SGK3, SGSH, SIRAL2, SIRPA, SIRT5, SKIC8, SLAMF7, SLC11A2, SLC15A4, SLC16A6, SLC19A2, SLC1A4, SLC24A5, SLC25A16, SLC25A23, SLC25A4, SLC26A11, SLC37A1, SLC38A7, SLC43A3, SLC45A2, SLC49A4, SLC67A2, SLC6A17, SLC6A8, SLC7A4, SLC7A8, SMPD2, SMPDL3A, SNCA, SNX25, SNX30, SNX4, SORD, SORT1, SOX13, SOX6, SPATS1, SPG21, SPIRE1, SPRING1, SPSB1, SREBF2, ST3GAL6, ST6GALNAC3, ST7, STARD7, STAT5A, STK32A, STOM, STRADA, STX3, STX7, STXBP1, SWAP70, TACC1, TBC1D14, TBC1D16, TBC1D7, TBCD, TBX2, TDRD3, TDRD7, TEKTIP1, TESK2, TEX2, TFAP2A, TGFBR3, TGFBRAP1, TIMM50, TIMP2, TLNRD1, TM7SF3, TMCC2, TMEM117, TMEM144, TMEM192, TMEM201, TMEM268, TMEM51, TMEM60, TMEM64, TMEM87A, TMEM97, TMEM98, TMTC1, TNFRSF14, TPD52, TPPP, TRAF3IP2, TRAK1, TRAK2, TRIM63, TRPM1, TSN, TSPAN10, TSPAN14, TTC3, TTF2, TTLL4, TTYH2, TUB, TUBGCP4, TYR, TYRP1, UAP1L1, UBL3, UGCG, UNC45A, USP54, VAT1, VEPH1, VLDLR, VMA22, VPS18, VPS26C, VPS33B, VPS53, VXN, WASF3, WDFY1, WDR81, WDR91, WDSUB1, XPNPEP1, XRRA1, XYLB, ZC3H13, ZFYVE16, ZFYVE26, ZNF280B, ZNF697, ZNF703, ZNF704, ZNF789
Column: PCMR-35-517-s005.xlsx-WGCNA_modules-Up_turquoise
Caption: the modules identified for the up‐ or downregulated gene sets are provided in Table **S2**  Table S2  Click here for additional data file

Genes (79): ACADM, ACOX1, AKAP1, AMMECR1L, ATP5PF, ATP5PO, BCL2, BLM, BPTF, BRCA1, BRIP1, BTG3, C17orf58, CBX8, CCDC47, CERK, CHAF1B, CLN6, CLTC, COG1, COX11, DBF4B, DCAF7, DCTPP1, DDX42, DONSON, DYRK3, E2F3, ENOSF1, ESCO2, FANCD2, FANCI, FIGNL1, GMNN, GNA13, GTSE1, H2AZ1, INCENP, JARID2, JMJD6, KHSRP, KIF23, KPNA2, LACTB2, LIG1, MCM3, MDC1, MRPS7, MTHFD1, MTMR4, NAT9, NCAPG, NDUFB3, NEMP1, NUDT19, NUP153, ONECUT1, PHB1, POLQ, PRPSAP1, PSMD12, PSMG1, PSPC1, PTRH2, RAD51, RAD51C, RFC4, RSAD1, SEC14L1, TACO1, TMEM94, TRIM37, UBE2O, UNK, UQCRFS1, USP32, USP36, UTP18, YWHAH
Column: PCMR-35-517-s005.xlsx-WGCNA_modules-Up_yellow
Caption: the modules identified for the up‐ or downregulated gene sets are provided in Table **S2**  Table S2  Click here for additional data file

Genes (153): ABAT, ADAMTS12, ADAMTS14, ADAMTSL1, ADGRL4, ADORA1, ADRA1D, AKR1C3, AKR1E2, ANPEP, AOPEP, APCDD1L, APOL3, AR, ATG7, BGN, BMP4, CA9, CACNA1C, CACNA2D3, CACNG7, CALHM5, CCDC102B, CCL26, CCL5, CCN4, CDK5R2, CLIC2, CLU, CMKLR1, CMTM3, COL15A1, COL1A1, COL3A1, COL5A1, COL6A1, COL6A2, COLEC12, CORO6, CRABP2, CREB3L1, CTSS, CXCL12, DNALI1, DOCK11, DPYSL3, DRC10, EDIL3, EML1, ETHE1, FAM180A, FBLN7, FBN1, FIBCD1, FLT3LG, FNDC4, FOXL1, GABRE, GAS6, GATA3, GPR162, GPR173, GPR68, GREM1, GRIN2A, HECW2, HPCAL1, HSPB3, ICOSLG, IFITM1, IL1R1, INMT, INPP5J, IRAK3, ITGBL1, JAM2, KCNJ15, KCNMB2, LGALS9, LGR6, LOXL1, LRIG1, LRRC15, LTBP1, MAGEA11, MAP3K14, MMP11, MXRA5, MXRA8, MYLK, NAAA, NET1, NFATC4, NGEF, NKD2, NLRC5, NR2F1, NTF3, NTSR1, OASL, ODAD2, OLFML2B, OXTR, P2RY6, PCDHGB1, PCDHGB2, PDGFRA, PDGFRB, PIPOX, PLAAT4, POSTN, PPP2R2B, PRDM1, PSMB10, PTGFR, RFTN1, RIPOR3, RRAD, RSAD2, RTL5, RUNX2, S100A11, S1PR3, SCG2, SCG5, SEMA3D, SH3RF3, SLC12A8, SLC45A1, SLIT2, SNED1, SOCS1, SOCS5, SPTBN5, SSC5D, STN1, STRA6, SVEP1, SYNJ2, TAGLN, TCIM, TDO2, THSD4, THY1, TPM4, TRIM14, TWIST2, VASN, VAT1L, VCAM1, WNT6, WNT9A, ZBTB46
Column: PCMR-35-517-s005.xlsx-WGCNA_modules-Down_Blue
Caption: the modules identified for the up‐ or downregulated gene sets are provided in Table **S2**  Table S2  Click here for additional data file

Genes (138): ABLIM3, ACP6, AHR, AIM2, AMOTL1, ANKH, ARHGEF6, ARSJ, ART3, CADM4, CAVIN3, CCL2, CCN2, CD22, CD74, CDH2, CERKL, CFI, CHPF, CHPF2, CHST1, CHST3, CIITA, COL13A1, COL16A1, COL18A1, COL22A1, COL27A1, COTL1, CSF1, CSGALNACT1, CSRP1, CSRP2, DAP, DGAT2, DHRS3, DKK3, EHD3, EMILIN1, EMP2, EPHB3, EXT2, FAM20C, FAM234A, FAM3C, FGL2, FLRT3, FUT8, FZD1, GDNF, GLG1, GNG2, HIVEP3, HOXC13, IGFBP3, ITGA1, ITGA4, ITGB5, ITM2B, KCNN4, KHDRBS3, KIAA1755, LAMB1, LIMCH1, LMO7, LOXL3, LOXL4, LPAR1, MAP1B, MAP9, MGLL, MGP, MMP15, MMP16, MMP2, MOSMO, MPG, MRPS6, NCAM1, NDRG1, NECTIN3, NFE2L3, NGFR, NRXN3, NT5E, NTM, NUCB2, P3H1, PCDH1, PDE1C, PDGFA, PITPNM2, PLAUR, PLCE1, PODXL, PRNP, PRSS23, REEP3, RHBDF1, RHOC, RNASE4, S100A10, S100A3, S100A4, S100A6, S1PR2, SDC2, SEC14L2, SERPINE2, SERTAD4, SGCB, SH3BGRL3, SH3PXD2A, SIPA1L2, SLC20A1, SLC22A17, SLC35F1, SLC6A6, SLITRK6, SMTN, SNAI1, SP140L, STARD13, SUN2, SYNM, TF, TFAP2C, TGFB1I1, TGFBI, THBS1, TIAM1, TMEM121, TMEM171, TNFRSF21, TRAF1, TSPAN13, TXNDC15, UBASH3B
Column: PCMR-35-517-s005.xlsx-WGCNA_modules-Down_Brown
Caption: the modules identified for the up‐ or downregulated gene sets are provided in Table **S2**  Table S2  Click here for additional data file

Genes (101): ADAMTS6, ADAMTSL4, ADGRB1, AJAP1, ALPK2, AOX1, APBB1IP, APLP2, ARC, ARHGAP22, BCL11B, BDKRB1, BDNF, BEX1, BIRC3, BMAL2, CACNA2D4, CCDC80, CD163L1, CDA, CDH18, CHST7, CITED2, CXCL8, DGKD, DNAH11, DNAJB5, DRP2, DSE, EBI3, ELMOD1, EPN1, ESM1, FAM167A, FAT4, FEZ2, FGF2, FGF5, FHAD1, FJX1, FLNC, FMNL1, FSTL3, GALNT6, GPR39, HDAC7, HIC1, HS3ST3A1, HS3ST3B1, IL31RA, IL4I1, KCNMA1, MMP9, MSR1, NAGS, NETO1, NKX6-1, NLRP3, NOSIP, NTNG1, PBX3, PCDH11X, PDCD1LG2, PLAGL1, PLIN3, POU2F2, PRDM8, PTGIR, PTPN22, PTX3, QTGAL, RAET1E, RASA1, RGMB, RGS4, RIC8A, ROBO4, S1PR1, SERPINB2, SERPINB7, SERPINE1, SIGLEC15, SMURF2, SPEG, SPOCD1, SPRED3, SYTL3, TAFA2, TCF4, TFPI, TMEM200A, TMPRSS15, TNFRSF6B, TNIP3, TRIM55, TRPC4, VCL, VGLL3, VNN1, WNT5B, ZNF804A
Column: PCMR-35-517-s005.xlsx-WGCNA_modules-Down_green
Caption: the modules identified for the up‐ or downregulated gene sets are provided in Table **S2**  Table S2  Click here for additional data file

Genes (660): ABCA6, ACAN, ACHE, ACKR1, ACP3, ACTB, ACTR1B, ADAM12, ADAMTS1, ADAMTS10, ADAMTS15, ADAMTS4, ADAMTS5, ADAMTS9, ADGRE1, ADGRL3, ADRA1B, ADRA2A, AFAP1, AFAP1L2, ANGPT1, ANGPTL4, ANK3, ANKRD1, ANKRD45, APLN, AQP1, AQP3, ARHGDIB, ARHGEF19, ARHGEF9, ARID5A, ASF1A, ASTN1, ATP8B3, ATXN7L3, AZGP1, B2M, B3GALT2, B3GNT7, B3GNT9, B4GALNT1, B4GALNT4, BACE1, BAD, BARX1, BBS2, BEND6, BEX5, BIN1, BMERB1, BMP1, BMP6, BMPER, C12orf57, C1QL1, C1QTNF3, C1QTNF6, C1R, C1RL, C1S, C2orf68, C5, C5orf15, CADM1, CADM3, CALB2, CALCOCO1, CALHM2, CAMK1D, CAMK2G, CAMP, CARD11, CARD19, CARD6, CASP7, CATSPER1, CAVIN1, CCDC28B, CCDC74A, CCDC81, CCM2, CD14, CD180, CD1D, CD27, CD2BP2, CD36, CD53, CD55, CD96, CDC37L1, CDC42EP1, CDC42EP5, CDH11, CDH6, CDIPT, CDK14, CDK2AP2, CDR2L, CDYL2, CEMIP, CEP126, CFL1, CHD5, CHI3L2, CHMP1A, CHN1, CHRM3, CHRNB1, CIBAR1, CITED4, CKAP4, CLEC2B, CLK4, CLSTN2, CLSTN3, CNGA1, CNIH2, CNR1, COL1A2, COL4A1, COL4A2, COL4A3, COL4A4, COL5A2, COL8A1, COLEC10, COPZ2, CORO1A, COX7A1, CPA4, CPNE2, CPXM2, CRAT, CREB3, CRIP2, CRISPLD2, CSMD2, CSTPP1, CT45A5, CT83, CTDSP1, CTNNBIP1, CTTNBP2NL, CTXN1, CXCL14, CYB561, CYLD, CYP1B1, CYP27C1, CYTH2, DAB1, DAGLB, DCBLD1, DCTN3, DDO, DDR1, DERL3, DGLUCY, DIO2, DIXDC1, DLG4, DLX1, DLX2, DMD, DNM1, DOCK4, DOK1, DPCD, DPM2, DSEL, DUSP7, DYNLT1, DYNLT2B, EBF1, EBF4, ECSCR, EFEMP1, EFEMP2, EFNA4, EFNA5, EFS, EHBP1L1, EHD1, ELMO1, ELOVL4, EML6, EPHB1, EPOP, ERBB2, ERMAP, ETFB, F2RL2, FABP6, FAM133A, FAM171A1, FAM3A, FAM43A, FAM89B, FAP, FAT3, FBLN2, FBN2, FBRS, FBXL18, FBXL19, FERMT3, FGFR1, FGFRL1, FLRT2, FLT1, FOXC1, FOXC2, FOXD2, FOXF1, FOXR2, FREM1, FREM2, FRMPD4, FSCN1, FSD1, FST, FZD4, G6PD, GADD45B, GAL3ST4, GALNT13, GALNT5, GAP43, GATA2, GBP1, GBP2, GBP3, GCNT1, GEM, GFRA1, GFRA2, GJA1, GJA5, GLI1, GLI2, GLI3, GLIPR1, GLIS3, GLRB, GLYATL2, GNA12, GOLM2, GPR137, GPR155, GPX3, GRK5, GRM8, GSC, H2AX, HAND2, HDGF, HEPH, HES7, HHEX, HMGB2, HOXA2, HOXA3, HOXA9, HOXB2, HOXB3, HOXB5, HOXB6, HOXB8, HOXB9, HOXC12, HRCT1, HS6ST3, IBSP, ICAM5, ID1, IER2, IFI44, IFITM2, IFT22, IFT57, IGFBP5, IL18R1, IL7, IL7R, INHA, INHBB, IP6K2, IQSEC2, IRAK1, ISG15, ISY1, ITGA11, ITGA6, ITPRID2, JMJD1C, JUNB, KAZALD1, KCNE4, KCNK5, KCNQ3, KDELR2, KIAA0040, KIF21B, KIRREL3, KLHL4, KLK6, KLRC2, KRCC1, KRT81, KRT86, KRT9, KSR1, LCTL, LDB2, LDOC1, LGALS1, LGI4, LIFR, LPL, LRP1, LRRC17, LSM6, LSP1, LTB4R, LTB4R2, LTBP4, LUC7L, MAFK, MAGEA8, MAML2, MAP2, MAP7D1, MATN3, MBOAT7, MCUB, MED30, MEIS3, METTL27, MEX3D, MGAT3, MICALL2, MINDY4, MLKL, MLLT11, MMP1, MN1, MRC2, MRPL28, MT1A, MT1X, MUC1, MUC15, MUC5B, MXD3, MYADM, MYOZ2, MYPN, MZF1, NALF1, NAP1L2, NDP, NECAP2, NEGR1, NEUROG2, NFASC, NFIC, NFIX, NFYB, NIBAN2, NID1, NIPAL1, NLGN2, NLGN4X, NLRP1, NME7, NMI, NOG, NOTCH1, NOVA2, NPTX1, NPTX2, NR2F2, NTNG2, NTRK3, NUDT16L1, NXF3, OLFML2A, OLFML3, OPCML, OR2W3, ORAI2, OSBPL3, OTULINL, P3H2, P4HA2, P4HA3, P4HTM, PALM3, PAM, PAQR6, PARM1, PARP12, PCBP3, PCDH10, PCDH12, PCDH18, PCDHA1, PCDHA6, PCDHA7, PCDHB10, PCDHB11, PCDHB13, PCDHB14, PCDHB15, PCDHB2, PCDHGC3, PCOLCE, PCSK5, PCSK7, PDE4A, PDGFB, PDIA2, PDZD2, PELO, PHF21A, PIK3CG, PIN4, PINK1, PKDCC, PKIG, PLA2G7, PLBD1, PLCB3, PLCD3, PLEKHH3, PLP2, PLPP1, PLXNA3, POGLUT2, PPIC, PPM1M, PPP1R14B, PPP4C, PRAF2, PRIMA1, PRKAB1, PRKCA, PROX1, PRR14, PRR4, PRRT2, PRSS35, PRTFDC1, PSENEN, PSMB9, PSMD7, PSME1, PSME2, PTGS1, PTMS, PTN, PTPRN, PXDN, PXYLP1, RAB13, RAB31, RAB40C, RAC2, RAP1GAP2, RAP2C, RASSF1, RASSF4, RBP5, RBPJ, RCN1, REG3G, REM1, RFLNA, RGS16, RGS17, RGS2, RGS5, RGS7, RHOU, RIGI, RNASE1, RNF128, RNF152, RNF26, ROBO3, ROGDI, ROM1, RPL13, RTL8B, RTL8C, RTN1, RUNX1T1, RUSC2, S100A5, S1PR5, SALL1, SAMD1, SAMD11, SAMD9, SAMD9L, SAMHD1, SAP30, SCARA3, SCRG1, SCUBE3, SEC24D, SEC61G, SELENOP, SERPINA3, SERPINA5, SERPIND1, SERPINH1, SERTAD1, SERTAD3, SETD7, SEZ6L2, SGF29, SGMS1, SH3GL1, SH3KBP1, SHISA5, SHISA9, SIDT2, SLC10A3, SLC14A1, SLC15A3, SLC16A3, SLC1A1, SLC24A3, SLC35F3, SLC44A2, SLCO2A1, SLCO2B1, SLFN11, SMAD7, SMOC1, SNRPG, SNX15, SORCS2, SOX11, SPOCK1, SRGN, SRPX2, SSBP2, SSR2, ST6GALNAC6, ST8SIA4, ST8SIA5, STAC, STC1, STING1, STK11, STK17A, STX1B, STX4, STX5, SULF1, SULF2, SVBP, SYNPO2, SYT1, SYT6, SYTL5, TAC1, TAGLN2, TAPBP, TAPBPL, TBX3, TBXAS1, TCAF2, TCEA2, TCEAL3, TCP11L1, TENT5B, TENT5C, TFR2, TGFA, TIMP1, TLE4, TLL1, TLR4, TM4SF1, TMEM158, TMEM205, TMEM44, TMEM45A, TMEM47, TMEM59L, TMEM63C, TMEM8B, TMSB10, TNFAIP6, TNFRSF10D, TNFRSF11A, TNFRSF11B, TNNT1, TOR1A, TOR1B, TOX, TOX2, TOX3, TRHDE, TRIM22, TRIM46, TRIM58, TRMT112, TRPM4, TSPAN18, TSPYL2, TSSC4, TUBB2B, TUT7, TWSG1, TXK, TYMP, UAP1, UBE2E3, UBE2QL1, UBXN1, UNC13A, UNC93B1, UTRN, VAMP1, VAV2, VCAN, VIPR1, VIT, VOPP1, VSIR, VSNL1, WBP1, WDR54, WFDC2, WFDC3, WSCD1, YIPF2, ZEB1, ZFAND2A, ZFP36, ZFP36L1, ZFTA, ZMAT4, ZNF117, ZNF202, ZNF300, ZNF358, ZNF385A, ZNF436, ZNF469, ZNF48, ZNF488, ZNF580, ZSWIM4
Column: PCMR-35-517-s005.xlsx-WGCNA_modules-Down_grey
Caption: the modules identified for the up‐ or downregulated gene sets are provided in Table **S2**  Table S2  Click here for additional data file

Genes (359): ABCC3, ABI3BP, ADAM8, ADAP1, ADCY7, AGPAT4, AGR2, AGRN, AIG1, AKIRIN2, AKR1B10, AKR1C1, AKR1C2, AKTIP, ALDH3A1, ALOX5AP, ALS2CL, AMIGO2, AMPD3, ANKRD29, ANO1, AP1M2, APBB2, ARL4C, ARL4D, ARL6IP6, ARTN, ASS1, ATF3, ATP8B1, B3GNT3, B3GNT5, B4GALT1, BASP1, BCAM, BCAT1, BCL10, BDKRB2, BMP2, BNC1, BTC, C19orf33, C3, C6orf141, C6orf58, CARD10, CARS1, CASK, CCBE1, CCL20, CD274, CDC42EP2, CDCP1, CDKN2B, CDKN2C, CDRT4, CEACAM19, CFAP251, CFB, CHIC2, CHMP4C, CHST15, CIMAP1B, CLDN4, CNKSR1, COL17A1, COL4A5, COL4A6, COL7A1, CORO2A, COXFA4L3, CRIP1, CSF2, CSF3, CSTA, CXCL2, CXCL3, CYP27B1, CYP2S1, CYP4F11, CYSRT1, DDAH1, DENND3, DLG3, DLG5, DLK2, DLL1, DPF3, DSC2, DSG3, EDN1, EFNB1, EGFR, EHF, ELAVL2, ENG, EPB41L2, EPB41L4B, EPCAM, EPGN, EPHA1, EPHB2, EREG, ETS2, ETV1, F2RL1, F3, FAM110A, FAM131C, FAM241A, FBLIM1, FBXW4, FERMT1, FEZ1, FGF11, FGFBP1, FGFR2, FHL1, FLI1, FOXD1, FOXE1, FTSJ1, FUT1, G0S2, GALNT10, GATA6, GFPT2, GLIS2, GPT2, GPX2, GRB7, GSDMB, H1-10, HAS3, HBEGF, HCLS1, HINT2, HOMER3, HOXD10, HRH1, IFNE, IL11, IL13RA2, IL15RA, IL18, IL1A, IL1B, IL20RB, IL32, IL33R, IL4R, IL6, INAVA, INHBA, INHBE, IRAK2, IRF1, IRF6, IRF7, ITGB4, JUP, KCNK1, KCNN3, KIAA1217, KLC3, KLF4, KLF5, KLF7, KRT14, KRT15, KRT16, KRT17, KRT18, KRT5, KRT6A, KRT7, KRT80, LAMA3, LAMA5, LAMB3, LAMC2, LARP6, LCN2, LEPR, LMO4, LRP10, LRRC49, LRRC8A, LTBP2, LYPD6B, MAL2, MAPK13, MAST4, MBD2, MDFI, MED10, MEF2B, MICAL2, MMP10, MMP19, MT1E, MXD1, NCF2, NECTIN1, NECTIN4, NEXN, NFKBIA, NGF, NHS, NRARP, NRG1, NRGN, NTN4, NUAK2, OCIAD2, OSBP2, OSCAR, OTUD5, PALM2AKAP2, PAPPA, PCNX2, PDGFC, PDLIM2, PEAR1, PHEX, PHLDB2, PI3, PID1, PIM1, PIP5KL1, PITPNM1, PITPNM3, PITX1, PKP2, PKP3, PLAU, PLEK2, PLEKHG5, PLEKHN1, PMAIP1, PNPLA2, POGLUT3, PORCN, PPL, PPP1R13L, PPP2R5B, PPP4R4, PRICKLE1, PROM2, PRR16, PRSS3, PSD3, PSD4, PSORS1C1, PSORS1C2, PTGER4, PTGES, PTGS2, PTHLH, R3HCC1, RAB27B, RAB3B, RAET1G, RASSF7, RBP1, REC8, RELB, RFFL, RHOD, RIN1, RIN2, S100A14, S100A2, S100A8, S100A9, S100P, SAA1, SAMD12, SCN2A, SDR42E1, SEC61B, SECTM1, SEMA4B, SERINC2, SFN, SH2D3A, SH3RF2, SHB, SIPA1L1, SIX4, SLC16A2, SLC1A3, SLC22A4, SLC25A37, SLC38A1, SLC44A5, SLC6A9, SLPI, SMOX, SNCG, SOX15, SOX7, SPAG4, SPANXC, SPARC, SPINT2, SQOR, ST14, ST6GALNAC5, STC2, SUSD2, SYBU, SYT12, SYT7, SYTL1, TACC2, TACSTD2, TBC1D2, TESK1, TET3, TFE3, TGFB2, THBD, THYN1, TIMM17B, TIMP4, TINAGL1, TMC4, TMC7, TMEM154, TMEM156, TMEM184A, TMEM40, TMEM42, TNFAIP2, TNFRSF10A, TNFRSF25, TNFRSF9, TNFSF10, TNRC18, TP63, TPBG, TRERF1, TRIML2, TRPS1, TSLP, TSPAN2, TSPAN5, TUBA1A, TUBA4A, ULBP1, UNC5B, VEGFC, WDR45, WNT7B, XDH, ZC3H12A, ZCCHC24, ZNF185
Column: PCMR-35-517-s005.xlsx-WGCNA_modules-Down_turquoise
Caption: the modules identified for the up‐ or downregulated gene sets are provided in Table **S2**  Table S2  Click here for additional data file

Genes (150): ADAM19, AHNAK, ALCAM, ALDH3A2, ANTXR2, ANXA1, ARHGAP23, ATP2B1, AXL, BACH1, BAG3, BCAS4, BCL3, BCL6, BCL9L, C11orf68, C12orf75, CAMK2N1, CAV1, CCDC102A, CCDC85B, CCN1, CD151, CDH13, CDK6, CEBPD, CERCAM, CLCF1, CNN2, CNOT12, COL12A1, CRIM1, CSRNP1, DGKA, DKK1, DMPK, DMWD, DNMBP, DOCK5, DPYD, DRAP1, ECE1, EFNB2, EHD2, ELK3, ELL2, EPHA2, ERRFI1, EXT1, FLNB, FNDC3B, FOSL1, FRMD6, FZD2, FZD8, GNAI2, GPR176, HEG1, HMGA1, HSPA5, HTR7, HYI, IFITM3, IGFBP6, ITGA2, ITGA5, ITGB1, JUN, KCNG1, KCTD11, KIFC2, LASP1, LCAT, LOXL2, LTBP3, MACF1, MAP4K4, MCL1, MT2A, MTMR11, MVP, MYL6, MYOF, NECTIN2, NFKB2, NHERF2, NNMT, NRBP1, NRP1, NUAK1, OSMR, PDLIM7, PIAS3, PLEC, PLOD2, PMEPA1, POLD4, PPP1R16A, PTPRF, QSOX1, RARG, RBMS2, RDH10, RND3, RNF181, RRAS, RUNX1, S100A16, SDC4, SELENOM, SEMA3A, SERPINB8, SHC1, SIX5, SKIL, SLC12A4, SLC2A1, SLC9A7, SMAD3, SMAGP, SPATS2L, SPSB3, STAT3, STX1A, SYNPO, TANK, TAX1BP3, TGFB1, TGM2, TICAM2, TMEM132A, TMEM43, TMTC3, TNFRSF12A, TNFRSF1A, TNIP1, TPM1, TPM2, TRAM2, TRIM16, TRIM8, TRPC1, TTC7A, ULBP2, VASP, VEGFA, WDFY2, WNT5A, ZMIZ2, ZYX
Column: PCMR-35-517-s005.xlsx-WGCNA_modules-Down_yellow
Caption: the modules identified for the up‐ or downregulated gene sets are provided in Table **S2**  Table S2  Click here for additional data file

Paper: PMC9545041 (part 1 of 3)
